Paper: PMC9213414
Gene lists read by software from the paper's tables and supplementary files (Rummagene). Names were converted to human gene symbols, whatever the organism studied; row order is not kept.

Column: 41368_2022_184_MOESM3_ESM.docx-0-Genes
Caption: GAPDH or U6 in the formula 2−ΔΔCt. All Primers are listed in Supplementary Table **S1**  Table S1
Genes (6): GAPDH COL1A1 HDAC4 RUNX2 BGLAP ALPL
